Paper: PMC12169024
Source: Rummagene, which extracts columns of genes from supplementary tables. Genes are given as human symbols even where the study used another organism, and not in the table's order.

Column: ijgm-18-3021.nxml-Table_2-Variable
Genes (10): CAV1, PAM, COL5A1, ZEB1, IGFBP7, ABCA1, FLNA, CSRP1, FBN1, SLC24A3

Column: ijgm-18-3021.nxml-Table_2-Variable_1
Genes (10): FLNA, CAV1, NEXN, ABCA1, CSRP1, ZEB1, FGFR1, SLC24A3, SLC4A4, SLC26A2

Column: ijgm-18-3021.nxml-Table_2-Variable_2
Genes (10): ZEB1, FBN1, FN1, FLNA, ABCA1, PAM, CAV1, NEXN, NRP1, SLC24A3
